Paper: PMC13789961
Source: Rummagene, which extracts columns of genes from supplementary tables. Genes are given as human symbols even where the study used another organism, and not in the table's order.

Column: Supplementaryfile2.xlsx-S3b_state_markers-gene
Genes (60): ACAN CHAC1 CHAD CHI3L1 CHI3L2 CLEC3A CLU CNMD COL10A1 COL12A1 COL1A1 COL1A2 COL2A1 COL3A1 COL9A3 CST3 DCN DPT ECM1 ENHO FGFBP2 FOS FRZB GLIS3 IBSP IFITM3 IGFBP5 JUNB KDM6B MATN3 MT2A NBL1 NFKBIA NNMT NR4A3 OSMR PCOLCE2 PDPN PHOSPHO1 PLA2G2A PRG4 RAMP1 RPS2 S100A1 S100A4 SCUBE1 SLC7A5 SNORC SOD2 SOX9 SPP1 STC2 STK38L TGFBI TNC TNXB TSPAN13 TUBB2B VAV3 VCAM1

Column: Supplementaryfile2.xlsx-S4_PM214_definition-gene; Supplementaryfile3.xlsx-S11a_gene_level_cross_cohort-gene
Genes (27): ACAT2 ANTXR2 CPEB2 DAG1 DHCR7 DNMT1 FADS2 FASN FDFT1 FDPS HMGCR HMGCS1 HSD17B7 HSPB6 IDI1 JAG1 JAK2 LDLR LRP6 NFE2L2 PDPK1 PPP1R10 SC5D SCD SQLE SREBF2 TNFRSF12A

Column: Supplementaryfile2.xlsx-S6_TF_candidates-TF
Genes (227): AHR AR ARID2 ARID3A ARNT ASCL1 ATF2 ATF3 ATF4 ATF6 ATF7 BACH1 BACH2 BATF BCL11A BCL6 BHLHE22 BHLHE40 CEBPA CEBPB CEBPG CLOCK CREB1 CREB3 CREB3L1 CREM CTCF CTCFL CUX1 DUX4 E2F1 E2F4 E2F5 E2F6 E2F7 EBF1 EGR1 EHF ELF1 ELF3 ELF5 ELK1 ELK4 EOMES ESR1 ESR2 ESRRA ETS1 ETS2 ETV1 ETV4 FOS FOXA1 FOXJ2 FOXK2 FOXL2 FOXM1 FOXO1 FOXO3 FOXO4 FOXP1 FOXP2 GABPA GATA2 GATA3 GATA6 GFI1B GLI2 GRHL2 HBP1 HIF1A HINFP HMBOX1 HNF1B HNF4A HNF4G HOXA9 HOXB13 HSF1 IKZF1 IRF1 IRF2 IRF3 IRF4 JUN JUNB JUND KDM5B KLF1 KLF13 KLF3 KLF5 KLF6 KLF9 KMT2A LEF1 LYL1 MAF MAFB MAFF MAFG MAFK MAX MAZ MBD1 MBD2 MEF2A MEF2B MEF2C MEIS1 MEIS2 MITF MNT MXI1 MYB MYBL2 MYC MYCN MYOD1 NANOG NCOA1 NCOA2 NCOA3 NEUROD1 NFATC1 NFE2 NFE2L1 NFE2L2 NFIC NFKB1 NFKB2 NFYA NFYB NR1H2 NR2C2 NR2F1 NR2F6 NR4A1 NR5A2 NRF1 ONECUT1 OTX2 PAX5 PBX2 PBX3 PDX1 PKNOX1 POU2F1 POU4F2 POU5F1 PPARA PPARG PRDM1 PRDM14 PROX1 RARA RBPJ RELA RFX1 RFX2 RUNX1 RUNX2 SIX2 SIX5 SMAD1 SMAD3 SMAD4 SMAD5 SNAI2 SNAPC4 SOX11 SOX13 SOX6 SP1 SP2 SP3 SP4 SPI1 SPIB SREBF1 SREBF2 STAT1 STAT2 STAT3 STAT5A TAL1 TBP TBX21 TCF12 TCF3 TCF4 TCF7 TCF7L2 TEAD1 TEAD2 TEAD4 TFAP2A TFAP4 TGIF2 THAP1 THAP11 TP53 TP63 TP73 TWIST1 USF1 USF2 VDR WT1 XBP1 YY1 ZBED1 ZBTB11 ZBTB33 ZBTB7A ZEB2 ZFX ZKSCAN1 ZNF143 ZNF217 ZNF24 ZNF263 ZNF274 ZNF384 ZNF592 ZNF639 ZNF740

Column: Supplementaryfile2.xlsx-S7a_SREBF1_targets-target_gene
Genes (23): ACACA ACACB ACLY CETP FASN FDFT1 FDPS HK2 HMGCR HMGCS1 HMOX1 INSIG1 IRS2 LDLR LRP1 NPC1 NR0B2 PCYT2 PIK3R3 SCD SCD5 SLC2A4 SQLE

Column: Supplementaryfile6.xlsx-Main-Group
Genes (5): BAG6 C6orf47 CLIC1 GPANK1 PRB3

Column: Supplementaryfile6.xlsx-Parameters-Group; Supplementaryfile6.xlsx-qPCR_trace-Group; Supplementaryfile6.xlsx-Lipid_OD570-Group; Supplementaryfile6.xlsx-ELISA_OD450-Group; Supplementaryfile6.xlsx-Viability-Group
Genes (10): BAG6 C2 C3 C4A C6orf47 CD1A CD1D CLIC1 GPANK1 PRB3

Column: Supplementaryfile6.xlsx-S16_Statistical_Summary-Endpoint; Supplementaryfile6.xlsx-S16_Model_Diagnostics-Endpoint; Supplementaryfile6.xlsx-S16_Leave_One_Batch_Out-Endpoint
Genes (6): HMGCR MMP13 SCD SQLE SREBF1 TG

Column: Supplementaryfile4.xlsx-TableS13_Cell_qPCR_Raw_Ct-Gene; Supplementaryfile4.xlsx-S14_Primer_sequences-Gene
Genes (9): COL2A1 HMGCR HMGCS1 MMP13 RPLP0 SCD SQLE SREBF1 TBP

Column: Supplementaryfile4.xlsx-Normalized_Data-Target_Gene; Supplementaryfile4.xlsx-Normalization_Sensitivity-Target_Gene; Supplementaryfile4.xlsx-DeltaCt_Model-Target_Gene
Genes (7): COL2A1 HMGCR HMGCS1 MMP13 SCD SQLE SREBF1
